Paper: PMC4086218
Source: Rummagene, which extracts columns of genes from supplementary tables. Genes are given as human symbols even where the study used another organism, and not in the table's order.

Column: v1.xml-Table_1-Unnamed_0
Genes (11): GPR176 CLU SERPINE1 CRIM1 COL12A1 FZD2 G0S2 CD274 LOX IL6 COL5A1
